Paper: PMC8265608
Source: Rummagene, which extracts columns of genes from supplementary tables. Genes are given as human symbols even where the study used another organism, and not in the table's order.

Column: DataSheet_2.xlsx-Table_S6-Table_S6_Differentially_expressed_genes_in_TARBP2_overexpression_vs_control_also_TARBP2_knockdown_vs_control
Caption: cut-offs of differential expressed genes, from 50% to 80% fold changes (Table S5 and **Table S6**)  Click here for additional data file
Genes (2330): GRIN1, MUC15, LDHB, RTP4, RSF1, RTN4IP1, BACE2, PDIK1L, SORT1, SPRN, LAIR2, RAPGEF2, TMTC1, HAS3, SLC5A10, DSP, PINX1, LEAP2, ITIH2, ADCY5, CD247, POTEI, DDX18, FGF21, SPATA12, CYP11A1, RAB34, NICOL1, CALML4, TUSC3, FAM86B1, RIPOR3, EXTL1, ZNF546, MSI1, TIMM17A, PTCD2, MARVELD1, SLCO5A1, GGPS1, PCOLCE, TM4SF19, DRC10, PDCD2L, ZNF547, CORT, ZNF438, LZTS1, BEX3, IQSEC2, AIF1, FXYD3, RASA3, NPAT, RHPN1, ZNF33B, BACH2, FOXC1, AFDN, ARHGAP21, CABYR, TMEM240, CBR1, FBXO38, SHBG, ZNF350, GPRASP3, HSD17B14, ANGPTL8, TNFSF15, C19orf84, CFAP46, MYBPH, TESMIN, PSAPL1, ZNF615, CRIPTO, HMGN5, NEURL2, PPM1K, GPHRA, PHACTR1, DDT, GPR17, ITGA9, ZCCHC17, ATOSA, C1orf216, ATP5F1D, APOBEC3D, SPN, RND3, ZNF480, APAF1, GJD3, ZNF432, LRP2BP, PLPP2, FUOM, LGALS2, TENT5C, AKIRIN1, MOXD1, CLN3, ID4, ATP6V1G2, CCDC28B, RPS6KC1, CIB2, NCOA4, HBQ1, PEX11G, NKAPD1, ICA1, SYNJ1, TOMM7, KDM7A, NRG4, PRDM6, RNF135, SOX6, METTL23, CDR2, TMEM54, DNAJC18, ZNF273, NHLRC4, MAP3K13, ZNF780B, MUC13, HSPB6, SARS2, EXOSC1, INA, SELENOM, ZGLP1, CST1, NOP58, TMEM92, GREB1L, PRR11, GPR155, HTRA1, ZNF674, IL15, GPR161, CYBRD1, NDUFA8, BMP7, ZNF624, DYDC2, ORM2, ACP4, TNS1, EMID1, ZNF449, MFSD2A, SH3D19, SLC12A2, ZNF607, MYEOV, ZNF682, YWHAZ, PLAC8, FDXACB1, FHL1, DNAAF3, C9orf72, SECISBP2L, TMEM266, CTDSPL, SF3B1, ZFP69B, RADIL, CPA1, VEZF1, GBX2, CSPG4, HP, HMX2, BCL2A1, ZNF776, KCNN1, MRPL51, MORN1, CAMK2B, SLC16A4, C21orf58, TGM1, RESF1, TES, LYZ, NCOA3, PRSS53, RORA, KCNG2, FBXO27, IRX3, ZNF680, ANKDD1B, NBAS, ACTA1, GABBR1, MLLT3, ZNF430, ATP6V0A4, MAP1LC3B2, PSME2, GFRA3, S100A2, LCE1E, ZRANB2, PROCA1, MYRIP, MTHFD2, PRSS56, PTEN, B3GNT2, TOX3, PNCK, CLDN5, L3HYPDH, CP, FAT1, PEX7, EXOC1, ITGAV, SERPING1, EEF1AKMT2, RPS4Y1, SERPINA12, PSMB1, PRDM16, GLTP, ARHGAP42, SNCG, HOXC9, ALDH1A2, CTSS, TSPAN12, ANKRD24, LTB, SLC6A14, RNPC3, MIGA1, NRDE2, CCDC7, PLAGL1, IRS2, TNNI3, GIMAP2, SIGLEC14, ETV1, BEST1, TRMT10B, MAGEA3, EIF4E3, EGR4, SYN1, ZNF280C, ZNF138, EDF1, ICAM2, BBOF1, MANEA, DEPP1, TAF4B, ZNF441, IGF2BP3, DNAH10, PAAF1, PTAFR, TFPT, A4GALT, HTRA3, UQCRFS1, TTC9B, BIRC7, EFR3B, BATF, ZDHHC20, USP6, COL17A1, SWT1, FSD1, PYROXD1, SYTL2, AAMDC, SETBP1, PRCD, TMEM205, TNNC1, RPS6KA5, GRPEL2, TNFRSF9, RTKN2, CMSS1, IGFBP1, ISLR, POFUT3, VPS4B, ASAH2B, ATP5MJ, COMMD6, LRRC8C, SDHAF4, PCOLCE2, AGAP4, ASRGL1, AQP3, ZNF780A, FAM47E, CHI3L1, PMS1, PA2G4, CHCHD10, JSRP1, MASP1, ZNF181, ICE1, CLDN14, TMCC2, TSACC, CALCOCO2, WLS, UBALD2, AGO4, ACBD7, SULT1C4, KBTBD8, ELAVL3, NOVA1, PUS7L, DLL3, TXNDC17, ARHGEF2, ANGPTL6, RFC2, RPP25, SPACA9, VNN1, BCL7C, NID2, TEKT2, FLNC, TLR6, MAFA, MYCBP2, IFT22, MATK, UCN, IHH, TFPI2, SEC63, NRGN, FAM185A, MSL2, CDC14A, ETV7, NAP1L5, COPG2, EGFL7, NDUFA3, GSTT2, CACNG6, LYST, NAALAD2, VCPKMT, AVIL, DDTL, SNRPD3, ABCB10, KLF6, LRP2, SLCO4C1, TLR4, AKAP3, IFT80, JAM2, GLOD5, ATP2A3, ARL13B, COX16, KCNMB3, VPS50, VANGL2, POTEF, MYO1G, CCDC15, BRSK1, ATG2B, AMH, ALG11, PRR13, HEATR4, SLC2A5, MCFD2, LURAP1, SULT1E1, TANC2, SPATA21, ADAMTS1, BICDL2, TUBA3D, KISS1, ZC3H6, DRC7, LMO4, CHM, LNP1, CKAP4, HAP1, DEFB1, NFIL3, C22orf15, AKR7A3, BCAS1, GOLGA8A, SLC15A2, C2orf81, SYCE2, ZRSR2, NAPRT, SLC4A8, TRIOBP, HIPK2, SDK2, LIMCH1, CHD2, CDK8, CPAP, LOX, SLFNL1, ZNF250, PIH1D2, EYA4, CINP, ZBTB7C, JOSD2, ZNF570, GCC2, IKZF2, CCL20, SOWAHB, MRPL12, YJEFN3, VPS29, TIAM1, COL6A1, FHAD1, CKAP2L, BOLA2B, EFCAB10, ZC3HAV1L, PRNP, ARL6IP4, COX7A1, ARHGEF9, LOXL3, ZNF549, PDE6B, SERPINE1, MATCAP2, HCAR2, MT1A, EXOSC8, TEX30, VSX1, CDX2, SRPX, ADAMTS6, PYROXD2, PCDHB8, SPDYE1, NKAP, RASGRF1, ORM1, ADGRG6, SEC14L6, RAC1, SLC9A2, HES7, AMHR2, FRMD4A, DPCD, CCDC180, ARHGAP11B, LRRC2, C1orf54, SEC16B, ADAM22, CA11, CST4, SYTL4, BIRC3, PYGM, HEY1, TMX3, TRPM7, USH1G, PRPH2, HPX, SLC60A2, SCG5, ZNF467, THOC2, SNRPD1, NEMF, AQP10, KATNAL2, CCDC116, SLAIN1, TIMCC, MED19, ZNF585A, PSMC3, ASB16, NBPF10, YBEY, ADAT1, APBB1, ZNF469, GATM, PRPF31, TNFRSF13C, CILP2, PSTPIP1, CC2D2A, PMAIP1, FXN, NDST2, ANKRD12, KCNN2, ZNF222, ENPP1, HMGB3, PRKCQ, ZNF688, CALB2, CHN1, WDR83, ZNF28, ANG, RPP21, KRT17, KRT37, NOD2, HBP1, TEKTIP1, RAB6B, EREG, EFEMP1, NDUFC2, ANKRD36C, CFAP184, IGFL2, TCF4, RTEL1, BTBD16, ANKRD61, DNALI1, NOS2, METTL27, CSF3, RASIP1, LCP1, EHD2, SPEG, ZNF684, CMPK2, SMPD3, TSPAN5, ATL1, TNFRSF19, S100A13, TSC22D3, RAB29, TSPAN8, MT1X, GNAO1, C6, NDUFB11, ZNF613, C1QL4, ODAM, ACSS3, NEBL, NBEA, PHOSPHO2, PI3, EBI3, ZNF484, KIF14, HOXA1, ATG10, WDR86, GKAP1, TSPAN32, TMSB4X, CEACAM19, PARN, MAP1A, FHIP2A, SHD, SLC19A3, DNAJC17, MAMSTR, KLF12, CASP4, DDIAS, MC1R, TBC1D19, FMO5, ARPC5L, PARD3B, ZNF14, MMAA, RPL3, GATA5, PSME4, HOXD8, ZNF711, USP3, CPD, PARP6, MAP6D1, DNAJC28, TAFA5, TIGD4, RB1CC1, RAB6C, RWDD3, HIGD1B, OTULINL, R3HCC1L, HYKK, STMN1, DACT3, ZNF555, PPARGC1A, PRKG1, EGR3, FAM156A, CAMKK1, SERPINC1, OLFML2A, ATP11B, UPF3B, IGDCC4, IPO4, DGCR6, RBM34, BCLAF3, KLHL24, HSD17B6, GAD1, XAF1, TMLHE, PPFIA4, HOXC8, ZNF841, ADGRB1, EXOSC9, MESP1, ZSCAN4, DSG2, NEURL1B, APOA2, OXCT2, FAM186B, PCDHB7, JAKMIP3, ELAPOR1, TMEM170B, UEVLD, IL20RB, GXYLT2, COX20, ERBB3, VCAN, BRCA1, KLF9, RRM2, TMEM160, PLSCR4, EMILIN3, UBE2F, RGR, DENND4A, IFI27L2, MAN1C1, LPAR2, SPAG4, RDH12, THAP9, RNASET2, APBB3, XRN1, AKR1C2, AK9, FAM50A, ZNF256, SPATC1L, AK5, SGSM1, C11orf71, CCDC8, DHRS4L2, IYD, POMK, FOXL2, MAGEA12, HACL1, ZNF420, MID1, PON1, CCDC30, PHETA2, ZNF618, CBY1, CHRNA3, COX6C, YPEL2, CTSF, MYLK2, PIR, SAXO4, P4HA1, GJA1, FOLR1, ALG5, RNASEH2A, ESF1, SLX4IP, FBLN5, KDM4D, PTPN11, COL8A2, C11orf52, KCTD12, RIN2, HSPB9, KIRREL1, TRNAU1AP, B4GALT6, CARD14, IL18BP, UPF2, PDXP, SLC52A1, UNC5B, GPR37L1, SYT17, SCN9A, MPPED1, XPOT, FRS2, NEDD4, PSMA2, IZUMO4, FAM241A, IRAG1, IP6K3, MSN, CD163L1, C11orf91, CALHM1, SACK1A, TRIM7, ZNF254, CLSPN, UNC93A, RTL8A, TMEM200A, ODAD3, MRPL20, PHKG1, PRSS57, IGLON5, CFAP418, BEX2, SOD1, CCDC152, BRME1, ZDHHC19, HOXA5, TPPP, CTSL, SCGB2A1, HDGFL3, ZNF112, HILPDA, THY1, ANXA1, GDAP1L1, MB21D2, COMMD4, ENKUR, ZNF891, DDX47, NPL, SLC25A34, IFI6, VEGFA, ZNF862, ZCCHC12, PTTG1, PLXNC1, LHB, TSGA10, REL, TBX4, OGA, C19orf67, GSDMB, DYNLT2B, ACSBG1, MAN1A2, GOLM1, JCAD, ARL2, H2AZ1, SOCS4, SYNE2, ME1, TSPAN7, SYNE1, CIRSR, PPP1CB, CAMKV, TP53RK, OAS2, RPL24, IQCN, TMC7, ATP8B1, SRI, VIM, RAMP2, SASH3, GRB14, ITGA2B, PSMA7, AGRP, SNRPF, TIGD6, C1orf74, TCN2, TH, UNCX, APC, NR1D2, BBS12, S1PR3, TCP11L2, LYVE1, CPLANE1, DUSP5, AANAT, INHA, SLF1, INHBB, JAML, RAB36, MLLT11, SAT2, KIF27, RPS6KA3, PSMB6, CAMTA1, FHDC1, LAMA1, LPIN2, FOS, PCSK5, ZNF284, PFKFB1, FUNDC2, TUBB3, EMC10, BOLA1, CELSR1, PRORP, PAN3, CEP170, CNTNAP2, SDHAF2, MATN3, TOMM5, NEK11, GAS6, IGFBP3, HAVCR1, AKAP5, CPA5, ADGRG2, SLC4A3, MPDZ, RNF217, STC2, C14orf132, DNAAF8, ERO1A, MXI1, SLC12A3, TNNC2, HCST, NDUFB1, HIVEP3, DUSP2, CWC25, COA3, BCL2, PHOSPHO1, MYOM1, KCNMB4, SEC62, TTC4, PRODH, RBP7, QPCT, ELOB, LUM, PRR15L, MSRB2, CYB5R4, CLEC11A, FBLN7, KCND1, PSG4, PTPN4, PIWIL2, PRSS27, KRCC1, LBP, RAPGEF5, OSBPL10, PALM2AKAP2, ZFYVE9, UGT2A3, METTL25, WBP4, RGPD8, GOLT1A, CYS1, EIF2S3, TNNI2, VPS35L, ASNS, EPB41L2, RIT1, SLC6A13, ARL16, ZNF423, CNIH3, KITLG, ERV3-1, LIN37, ADPRH, C11orf86, DZIP3, FLRT1, NEIL3, CEACAM1, CTTNBP2NL, C1QL1, SUV39H2, CRABP2, SELENOH, NDRG1, CD44, CKMT1B, FEM1A, ANKRD26, H2BC9, BFSP1, LGALS8, POLR2H, SPDYE2, GPBAR1, NPPB, SLC1A2, PFDN2, BAAT, PXDN, CEMIP2, NDUFA9, SYT11, FITM1, CHMP2A, JPT1, ZNF782, P2RX1, MZT2B, PSAT1, ATXN1, NSMCE1, ASPM, TXNL4A, KLHL31, RAMP1, OASL, CA12, HSD17B10, DIO2, DSEL, LY6E, PRRG1, PLPP7, NEDD8, WFIKKN2, WNT10A, SUSD3, DIPK1C, LAYN, BABAM1, TXNIP, FKTN, YIPF4, NIT2, SLC2A3, LIN54, CA2, PAEP, ABHD16A, MRPS5, OPN1SW, TMOD1, WNT9B, SNCB, DNAJC12, TLR3, ARL17B, BOC, CXCR4, GNG5B, SEC22A, PARD3, SRPK3, PGLYRP2, SLC16A1, LSM7, GPSM3, DHX32, FUT1, RIMBP3, KLF2, ERCC5, MORN3, CTDSPL2, EFCC1, SARNP, TDRD3, FZD2, DACT2, ZNF625, XCL2, CD47, COTL1, ATP5ME, CA9, IL11, SPOCD1, GOLGA7B, KDM5A, TPD52L1, ERLN, F8A2, BNIP3, CLCF1, DPYSL5, SERPINB8, UBL3, RNF183, TSPAN11, SGPP2, STAB1, HOXA13, CPT1C, PRM1, APOA4, AQP6, PRAME, OSBPL1A, CMC2, ITGA2, SNRK, KNDC1, MAP2K5, CTSV, TMEM123, ARL10, ETFB, TRAPPC4, TFAP2A, EGLN3, CKAP5, SENP8, CLMB, NAA60, NBPF15, LRRC69, ARFGEF2, BMP8B, SLC52A3, HEY2, SNRPD2, PFKM, OR1F1, AP2S1, DUOXA1, PABIR3, DEPTOR, COXFA4L2, TRAF3IP3, TGFB3, RSPH10B, PAIP2B, CCDC149, DAAM2, NSG1, SYP, ANOS1, SLC31A1, SPTBN4, NKX2-5, LIM2, KANK1, TFF3, HOXD1, TSSK3, FSD1L, GADD45GIP1, DYRK4, ZFR2, PRAF2, ACP7, TOP2A, HTATIP2, SMKR1, RND2, HSBP1, LEF1, BHLHE40, CFAP90, TGFBR2, KCNC1, ZNF236, TRERF1, CFAP44, N4BP3, H4C8, DPP7, EPHB3, LTK, SAA4, TYW2, NDUFS5, ATRX, CCDC12, TIMP1, OBP2A, ZNF79, C2orf15, ANGPTL4, MEF2B, PALD1, PTPRH, LGALS4, HRC, RECK, ICA1L, TPM4, FAM131C, NOSIP, NFATC1, IGFBP6, ADPRM, RTL6, MTERF1, SPOCK1, CRYGS, PDZD4, EGLN2, TMEM67, POLR1H, DENND2C, FETUB, HAUS6, PLD1, PLK5, ADAM33, FRRS1L, PHF21A, NKG7, IFI27, CARNS1, CREBRF, ATP4A, PLPPR3, ARL6, LINGO1, HABP2, FAM228B, ARSK, KRTAP5-1, UBE2S, DEPDC4, KIF1A, KCNJ14, FGFR2, MUC5B, TMEM208, KLF11, ROR2, TSHZ3, ASB4, SLIT2, ANO6, TSFM, PMPCB, DOCK3, COL6A2, FGF22, KLHDC7B, LETM2, WDR97, CASTOR2, MPP2, UBXN1, BLZF1, NNAT, FSTL1, PIK3C3, FOXN4, DYNLT3, PLCG2, MRPL55, ULBP3, PELI1, CATSPER3, B4GALNT2, PIBF1, AKR1D1, MCTP2, NPPC, EPO, GP1BA, EEIG2, FUT7, NEK3, LCORL, C1R, PDCD1, CACHD1, DNTTIP2, HES1, TBX19, AMOT, GPATCH4, UST, RBM23, HIVEP2, TIPIN, S100A5, ANXA2R, ZG16B, ERRFI1, MMS22L, ZNF22, COMMD8, SRSF11, FAM156B, CAVIN2, ZNF334, NYAP1, CIMIP5, RASGEF1A, WHR1, ABHD14A-ACY1, B3GNT4, CLDN23, C18orf54, ZNF69, POPDC2, IARS1, CYP2D6, TCEANC, GPR75-ASB3, ATXN3, KNG1, LYSET, TWIST2, ZNF345, H2AC14, TUSC1, LYZL1, SELL, TIMMDC1, DRC12, FOXN3, ZNF329, FABP3, BSPRY, PAQR6, LPXN, NUTM2A, RPS4X, AMN1, LGI4, CCL15, ARHGAP44, CCDC74A, IMPACT, CNFN, NUCKS1, PHGR1, ACSL3, SLC22A9, EZH1, ADSS1, GAN, TMEM81, DEXI, MGLL, NKX3-2, ASMT, BTF3L4, ZNF586, GJC1, TLE2, ARHGAP22, NSD3, CAPN9, HLA-F, RNASEH2C, RNASEL, SHROOM4, RFTN1, NTN1, ZNF540, SCN4A, PGBD5, GET1, LCOR, DMKN, FRG1, TBX15, DBNDD2, HOXA10, POLR2J3, POLN, POP5, FSTL4, RBM41, H1-4, ZIC2, PLOD2, SKOR1, H3C2, SLC16A2, ANXA13, SLC22A11, RTN4RL1, ZNF596, AFAP1L1, AFG1L, NEFH, SLC38A2, CYP3A5, GALNT16, HK1, IDNK, LRRC75A, IGFBP7, KCNJ4, BCL2L12, TBXAS1, RPS17, ZNF367, POLR2G, SCD5, TRIM36, NOP56, FAM180B, USHBP1, SHROOM3, MZT1, PLAC1, CTHRC1, EXOSC4, HINT2, CAP1, ADM, TARS1, BIRC5, SPRY3, DYRK1B, ST6GALNAC2, PROX2, CD72, LAIR1, KDM5B, CHD5, ROBO3, WNT5B, LYG1, SLC39A8, GPATCH11, BNIP3L, PCK1, DHDH, CCNB1IP1, TMEM218, GABPB2, EGR1, PRKAR2A, ADRA1D, CWF19L1, LRRC43, C11orf96, TBX18, SQOR, SPATA6L, ZNF737, ANKRD23, ARHGEF37, FZD8, CORO6, TGFBR3, THBS4, WNT5A, ACTR3, OLFM2, AEBP1, ZNF608, KNOP1, SAMD14, PLCXD2, ARID2, PTGDS, DCDC2B, BRIP1, C16orf96, MAP3K12, FBLL1, SLC17A2, TNFSF14, ZNF765, RASA2, TLCD4, LGALS3, HIKESHI, ACVR2B, IL17B, ZNF790, ASIC4, CTBP2, KLF4, ARL4C, SLC60A1, RIOK2, PLIN2, MUC1, SLC22A1, RET, ATF7IP, IPO5, TMEM40, ZNF473, ZNF568, SLC6A16, LDB3, CCDC27, FRMD4B, CCDC66, RBMX2, SWI5, CEBPA, CBLN1, TIMM44, CCNT1, SLC13A3, GADD45G, NDUFAB1, GCK, TNIK, ALMS1, CCDC71L, SETD7, SLC7A11, MTUS1, TMEM158, HEPACAM, NDUFS6, TCAF2, ZFAND2A, ADAM23, CXCL2, CCL5, IFRD1, MMP24, SLC25A41, SPARCL1, ABRAXAS1, DENND1B, ZNF585B, PCMTD1, PPP2R2C, CACNA1C, NHLH1, MCCD1, TIMP4, CCDC157, SLC16A14, IFTAP, FYN, ELL3, NFATC4, SULT1C2, MRPL23, SPTBN5, CYP51A1, SLC1A7, ALPK3, TMIGD2, UBE2E2, PLIN5, NRIP2, RNF157, PHC3, STK17A, CPXM1, CD4, ZNF440, NHERF4, FUT2, DSC3, TAFA4, ZACN, CD19, CEBPE, NEGR1, HLA-B, ROCK2, COL5A2, FMNL2, KLF1, LNX1, COX7C, TBC1D32, DNAJA4, ESR1, THRAP3, ENHO, STON1, DDIT3, NEURL1, PTGES3L, NEDD9, CHI3L2, DBH, MAN1A1, THYN1, TP53I11, HK2, ETV2, CIITA, CNTRL, UPK3B, RPUSD4, AIMP1, NME9, RGS20, FXYD5, NYNRIN, TDG, ADORA1, KLHDC9, TRIP6, AGBL3, AKR1B10, C1orf115, ZNF44, DUSP6, LRTM2, ELAPOR2, ZNF264, MCHR1, NMRK1, THSD4, TIMM13, SMTNL2, CETP, HES5, BCDIN3D, ISY1, AGPAT4, TLL2, LIN52, VCF2, GSTM2, MRAP2, H2AC12, MMP19, MROH2A, KIF26B, RASAL1, TEFM, LFNG, GAST, CEP295, GPRASP1, PODNL1, MT1M, SLC22A4, SLC28A1, ZNF396, HMGXB4, PDCD7, PTRH2, NARS1, FBXO32, CHAC1, CRYZL1, ATP13A3, LGALS7B, CTSZ, GPRASP2, TMA7, RFC4, PSMC5, SORL1, KCTD19, CYP2B6, TMEM171, NOTCH4, GRIK4, LCN2, LRRC37A, NBPF14, COPZ2, DLEC1, GPS2, NPTX1, CITED2, GNAL, TSPO, NAA10, CLASP2, STIMATE, PNRC1, FILIP1L, CPNE7, RPRM, PDE9A, BBS1, GDPD3, DOCK9, ZNF292, ACCS, ZNF431, PLG, SLC23A3, ZNF501, SIGIRR, SAMD15, CDPF1, CTRB2, CPNE9, FADS6, SLC4A7, HECTD2, RAD54B, ITGB1, TMCC1, TCP10L, TPK1, L3MBTL3, ZNF182, RSPH9, NENF, TMEM125, GPC4, ZFYVE28, MBL2, RASA4, ARAP3, PROS1, ENTREP2, ENTPD8, MYL11, HLTF, ZNF280A, MYSM1, APP, CKMT1A, MNS1, HSCB, ZNF773, AKAP7, CNPY2, ADAMTS17, FAM13A, CSRP2, ANKRD36, CATSPERD, NPR1, CDYL2, KCNK7, MED8, GPCPD1, TMEM255A, SIPA1L2, ABHD1, TM4SF5, CITED1, CDH2, MSANTD1, DRC2, PIK3R2, ART5, CD8B, PSMA5, MITF, UTRN, DKK4, SBF2, CFAP263, OSCP1, MEIS1, RAB31, CACNB4, SH3RF3, LAMTOR4, VILL, KNL1, GSTA2, PLB1, PPP1CC, CATSPERE, COMMD3, RC3H2, ATP5IF1, TCEA1, EMG1, TECTA, CHMP4A, BLTP1, CD79A, CTH, SYNGR1, TMEM256, BATF3, LYAR, ZNF695, FOXD2, FN1, C3orf62, PLS1, ANGPTL1, UCN2, POPDC3, THAP5, TMEM17, AQP8, YWHAB, LAT, DUOX1, C6orf163, HNRNPCL1, NAP1L1, AMOTL1, ANKHD1, ZNF221, DSE, UROC1, SARM1, BCAT2, CYP8B1, RNF181, LYSMD2, IQCC, PPP1R14D, THUMPD3, DLX1, DOC2A, GABRD, IQCB1, PDGFA, ENPP4, TRIM22, VAV3, MEIOB, TFPI, SPMIP6, MRPL33, CD8A, RRAD, SLC45A1, LYPD6, ATP8A2, OLR1, WDR47, MSANTD4, GFPT2, PNMT, ALX4, BPIFB1, PCDHGB2, C5AR2, MSH5, GPR146, RIPPLY3, LTBP2, MT1F, ADPGK, PBX1, EFNB3, KLHL13, SCTR, EIF3K, ZNF541, FAM89A, CCDC146, ANKRD37, SLC25A14, NEK1, TBC1D3F, CHST15, VMO1, MAGEA6, ALDH1L2, DNAAF4, PSMD13, PDE6C, ASPRV1, RPL26L1, RBM20, DISC1, SCN3B, SOCS3, TEX19, LRRIQ3, SLC25A48, HOXB7, IL7, NRCAM, MCUB, ARID3C, JAK2, ABLIM1, MEIS3, NUDT1, NPIPB15, CARF, CCDC14, CDC42EP3, FGF11, PTHLH, CIMIP2B, SINHCAF, HERC5, PRAP1, CHST9, RBM24, MTMR8, SPSB3, MEP1A, CREB5, AQP7, TNF, IPMK, ZFP82, DPEP2, H2AC17, BRINP2, TMEM121, BTG1, RIBC1, VAMP8, DIPK1B, EMSY, MRPS33, OGFOD2, TTC39B, SPIN4, IGFLR1, DYNLT2, GEN1, RABAC1, KTN1, DYRK3, NPAS1, UBXN4, RAD17, RAB39B, ZNF573, KLHL29, NFATC3, NAA38, TMEM63C, CCDC38, MLPH, RPA3, CPAMD8, UACA, MRFAP1L1, SLC7A2, JMY, WNK3, SCN2B, LGALS9, TMBIM4, SDR42E2, DNAJC24, AKAP14, GTF2IRD2B, SLIRP, ABCC11, GARIN2, SLC9B1, ADD2, HSP90AA1, MED13, GPR162, ATP5MC1, POMZP3, TNNT1, CKLF, SERINC1, PSMA1, STYXL1, ZNF529, CPM, KLHL30, ADHFE1, NLRC4, LYRM9, TIMM23B, CXCR3, COA4, KBTBD11, AREG, DAND5, C17orf75, TBX1, CDH23, PARM1, ELN, TRPC1, APOBR, SIX4, FBXW11, ZNF577, NRIP3, GNG12, OTUD7A, MMP7, PRKX, ZMYND10, HAL, AKR1C4, TNFRSF1B, IFIT1, OFD1, MAP7D3, HR, SYNGR4, ALOXE3, SOX8, SENP7, C9orf78, NFIB, RBM8A, HLA-DRB1, DKK3, GK, GLIPR2, ADPRHL1, ARHGEF4, CEP76, GSTA1, CAV2, ZFP37, CFAP70, PAG1, ZNF419, CALY, HAUS7, CASTOR1, TUBB1, PLEKHO1, WDR5B, TMEM107, MTRFR, DLX2, MYH7B, METRNL, CSPP1, SLC17A7, AUTS2, DNASE1L2, ZNF493, MT2A, HAPLN3, AHNAK, ZMYND15, PIP5KL1, ZNF180, EFHD1, RRAGD, TTC21A, SLC30A10, NR4A3, PPIG, ZNF416, PRR18, SNRPN, C8orf58, CRIPT, SMARCD3, ZNF304, EIF2S2, CSNK2A2, PDX1, MEI1, WAC, ZDHHC17, PCLO, COL4A1, CSNK1G1, USPL1, CDCA7L, RGS2, PTCH1, RPRML, PTGR1, CAMK2A, GART, TRAM1L1, RP9, CDC7, AKAP6, NUTM2F, HTR1D, MACROD2, MAML3, COL12A1, ZNF660, CLDN12, MTCP1, PLPPR1, RELN, IFI16, IGF2, DRAXIN, AXL, MLF1, EBLN2, FJX1, SPTBN1, POPDC1, ATOH8, NBR1, RPS6KA2, PAX2, PROM1, CEP112, SMAP1, ZKSCAN3, ANAPC1, LIPT2, NLRP1, PDK1, HTR7, KRTAP2-3, CEP152, ATP1A3, PLA2G1B, NME1, JAG2, ZNF425, TRIM54, LRFN1, HSPB7, C5AR1, TARBP2, ATP11C, ZBTB33, ZNF41, BCAT1, GOLGA8B, TNFRSF18, SLC25A21, CDKN2A, HSPA2, SLC51B, KCNK5, CLIP4, CAMK1D, PYY, SYTL3, ATP6V1C2, GLDN, MRTFB, SLC34A2, MAPRE3, CEP70, AURKC, PSTPIP2, EPHB2, ANKRD53, SRSF12, CEP120, COL5A1, SIT1, COPS9, FNDC3B, PLEKHH2, CHCHD1, ZSWIM7, LCE1F, SCN4B, EDN1, CCDC150, BLVRA, ASPHD2, RAB37, PPM1N, LMO1, CSPG5, ALPL, SLC51A, C1orf35, H1-0, PLAAT4, CLEC2D, FAM110C, SOX15, VLDLR, GUCA2A, MT1E, USH1C, CASP1, SULT1A2, HSPG2, GAL3ST2, PAPSS2, SLC2A2, RHOD, RAC3, STK17B, TMEM82, DOK3, FREM1, DPF1, MN1, RICTOR, DDX60L, ZNF90, C5orf63, TMEM14B, CD274, SDSL, CDKL3, MRPL24, ZNF354B, FGL1, PERM1, GBP3, BNIPL, FAM53A, DUSP15, IL11RA, LRRC73, MZB1, SH2D6, COL4A2, C9orf152, ALPK2, IER3IP1, MOV10L1, TAF1A, SFRP1, RBX1, STAC3, SLC45A4, ZNF483, FAAP24, PRRG4, FKBP1B, PTPN7, POLR2L, PNPLA7, KIF26A, EML4, LRATD1, LYPD2, GLS, SRGAP1, IL2RG, PNMA8A, USP34, ZEB1, SLC38A1, EFCAB7, CHIC2, SPNS2, ZBTB20, CFAP43, NCF1, RANBP1, HECA, ZNF506, TTC36, RIMS4, RANGRF, CAPN11, LURAP1L, EGFL8, VIPR1, NUP210L, LAGE3, UCHL1, C12orf57, MESP2, PCDHGB1, CCDC70, SCRN1, IFIH1, PCP2, PPP1R12B, BEX1, CD81, NR3C2, TMC5, TMEM117, SPINT2, SCAPER, WDR70, SNAI2, CCR7, PABPN1, GIPR, DRC9, ZNF347, MT1G, CTSO, NOTCH3, ARNT2, KBTBD7, NRSN1, IFITM1, FUZ, MMP1, GPNMB, ZNF439, LRRTM4, P2RX5, LRRCC1, SERPINA3, PPP1R3B, CRMP1, ARL2BP, CLIC3, MRPL52, PPM1J, FAM162A, PRSS12, TOMM20, HRK, CFAP119, KIF5C, PRTG, TPM2, PLEK2, CFAP251, YBX3, SURF2, VKORC1, S1PR2, NFASC, ERFE, CPLANE2, TSPO2, WNT11, SPINK1, C17orf58, PXK, CNOT1, HLX, ZNF606, HCFC2, HOXA11, APOBEC3H, RGS9BP, CELA3A, ZNF619, CORO7, MRAP, NRXN2, GPR119, ARMH4, PAQR5, ADGRB2, BICC1, WIPF3, GSTP1, ITIH4, ZNF20, LSP1, BEAN1, INSIG1, CCDC74B, SLC9A3, RUMY3, CCNT2, TMEM86B, SRFBP1, IGF1, UBE4A, CYP17A1, ZIC5, TACC1, KDM3A, TMEM141, UGT1A6, SOX17, FABP1

Column: DataSheet_1.docx-1-Genes
Caption: line HL7702 (L02), HCC cell lines (Hep3B, SNU387, MHCC97H and HepG2), and HEK-293T cells (**Table S1**)  Click here for additional data file
Genes (5): TARBP2, GAPDH, SERPINE1, EDN1, PDK1
